Paper: PMC3639162 (part 2 of 2)
Source: Rummagene, which extracts columns of genes from supplementary tables. Genes are given as human symbols even where the study used another organism, and not in the table's order.

Column: pone.0062982.s007.xlsx-Sup_Table_4-Unnamed_3
Genes (767): AQP4 RABL2A PCDHB6 ZSCAN32 NFASC ACAA1 BFSP1 STX16 BNIP3 SRPK3 H2AC14 P4HTM ABITRAM ATRN FAM181A NSFL1C GYPC SPAG8 TPST1 KLHDC9 SLC13A5 EPS8L2 ENOSF1 ZNF34 NEK4 ICA1L MFSD2A SEPTIN4 TMOD4 NETO2 SYTL4 SPEF1 TES YPEL4 REEP2 DCLK1 DNAAF9 DOCK7 ADCY8 AMER2 APLN F2RL1 LAMA1 HEMK1 PDE6B COL28A1 CATSPERT SPARCL1 NKX2-1 EYA2 MAP6D1 SETD4 GFAP MATN2 MX2 LUM EPHX2 ALX3 ZNG1E PPP1R3E NOXA1 ZDHHC11 IFT80 ZNF385D H2AC11 SACK1H CLDND1 STARD5 ARHGEF10 NRIP3 ARB2A LHX9 DCAF12L1 KLF11 SMARCD3 RAB11A TNNI3K GDF9 TRIM23 KLK2 MSL3 POLR3A LRRC2 ZNF251 ARMC8 DPYSL2 ANKRD10 ZNF215 SLC6A1 TMEM176B CAPS2 ZNF783 SLC2A1 ZFYVE16 POM121 USP44 RABL2B TMEM59L MTURN BAALC CLIC6 ERBIN ART5 PAN2 PRKRIP1 SHC1 IL25 SVIL GBE1 HEPN1 MAT2A AKAP1 PRAMEF19 H2AC25 SLC2A4RG EFHD1 TBC1D9B PENK HOXD12 TMEM38A RPS4X CHEK2 CDC123 SON ODAD3 PTEN HTATIP2 IRX2 FBLN2 MASTL DLEC1 ZNF518B YARS2 HOXD3 PLOD2 OVGP1 SCD5 LARGE2 C20orf96 ANOS1 RAB18 MFSD6L C19orf73 DRC3 ZNF433 JAK3 ATP6V1G2 IGSF11 SLC11A2 IL33 DLK1 ACTRT3 AMZ1 MYO16 LRIG1 TTC23 CD96 FBXO17 SFRP2 HENMT1 NRG2 AK8 FERRY3 PLXNB3 PRELID3A TMPRSS5 MFAP3L LYPD3 CKMT1A ACYP2 FCGR3A PLA2G12A GDAP1 KIFC2 PSMF1 SCGB1D1 GDI2 C22orf23 ZFTRAF1 LSS TM7SF2 INHBB PLPP1 DHX32 UNC80 RHPN1 MAP7 LDB3 BMP5 RNF141 PCDHB10 DAOA TNNC2 RDX RHOU BNIP3L EBF4 KCNIP1 STK26 PDLIM4 NOL3 HOXA5 PMAIP1 PCDHB9 NUDT4 NTSR2 PTPN3 PGAM2 C2orf15 ECHDC3 IZUMO4 CSTF2T SERP2 ACOX3 GDA PCDHA10 ARHGEF4 CFAP91 ECE2 SACK1D GNL3 SSH3 FBXO41 XYLB ANKRD28 ZNF233 TNIK LANCL2 NUDT4B ARLN FBXO15 KCNH2 VASH2 TAF5L VIPR2 CASQ2 SPAG1 ATP11B OLIG1 TCF15 DUS4L MROH8 SYNDIG1 MFSD8 RGS9BP EFEMP1 DNHD1 NRN1L PARP3 PROSER2 DENND5A TRIM9 PDCD4 MCCC1 FHL1 SLC14A1 UTP23 MFF GATD1 SENP2 SAR1A GNA12 LCOR APLP1 SCUBE2 NME5 YME1L1 CABYR MEIOB ALDH1L1 OSBPL2 SCGB1D2 ACTR5 DGKE LPIN2 MRAP GPIHBP1 WNT5B STRA6 LONRF1 QKI DCAF1 SLC60A1 LRRC28 FAM107A NACAD PTBP3 CIDEC DIO3 CFAP96 PCNP HEY2 VEGFC RFX2 PMP22 SCN2B L3MBTL1 DCP2 SPATA4 CLMP PTPRF ID3 POU2F3 KCNN2 STC2 FAHD2B AIG1 CTBP2 SLC16A1 PLK5 ADHFE1 HPS1 MRAS TIMM23 FGL1 NUBPL GRAMD1B UBR5 ARHGEF26 MSC ACSM5 SEPTIN8 HEATR5A ZNF492 SLC23A2 DNAJC30 OGG1 ITPKB FMOD CNGA3 RGS9 NEK11 CNOT7 STON2 STN1 FMNL2 RGS1 RNF19A PSTPIP1 CREM LY6G5C SNTA1 CACUL1 TTYH2 DSP PARVA MLF1 CTHRC1 CS SLITRK3 ALDOC RHBDL3 NPTX2 XKR6 SSX5 AMIGO3 CRYBG3 OSBPL11 DNAI4 CD3G DLK2 KLF15 ZC3HAV1L PCNX2 SMIM11 SSTR1 MYCBPAP HCAR1 H2AC4 FGR DNM1L THSD4 NTM PLA2G4C GALNT15 ACAD8 RPP25 VCAN NRL HHATL ASTN1 PTPRN2 CUL2 NEXMIF UCN UBL4B CRISPLD1 TJP2 RAB35 IKBKB KHK IGF2 CARMIL3 NUDT5 SLC6A8 PCDH9 SLC25A21 FHL2 JMY TMEM178A LRTOMT SEC14L5 FZD9 LMO3 STOML3 UBFD1 LYNX1 TMEM42 RPP30 GPR62 PTER AQP1 ATF7IP2 GPRASP1 PI16 ZFHX2 MYH3 NPHP1 IGFBP5 TOX2 SIM2 PSD2 SPTBN4 HPRT1 NTRK2 MFAP2 U2AF1L4 SUMF2 HOXA3 PPP1R1B ATP9A ACTR8 AQP11 GATM SEPTIN6 PRNP CAPN6 RSPH1 DIDO1 MRPL43 DYNLRB2 BBOF1 RIC3 CLEC5A H2AC13 CCL28 SPDYE1 DDIT4L INSM1 ECM2 P2RY10 WNT7A RCC1L GUCD1 POPDC2 BBS1 EXO5 SLC23A3 ETNPPL TRIM59 PEX1 NOVA1 CFAP263 EVL MAPT BBOX1 ZNF695 TSPAN14 OMG SMOC1 MAPK1 SLC22A17 PAQR6 SORCS1 WASF3 NMNAT3 KIRREL2 DOK6 NME9 DYNC2I1 TRIM2 AKR1E2 MCTP2 AMOTL1 DDX43 MARCHF8 DZANK1 CGAS ERMN QPCT PLSCR4 BRWD1 MYH7 FLVCR1 ABRAXAS1 CAPN14 NSD2 DMRT2 SAXO2 LRP2BP ZNF618 CCDC71 PCSK4 USP6 GSG1L HIPK2 PFKFB4 ZYG11A TEAD4 PPP1R36 TEK HS3ST3A1 CFAP61 CNTN2 SELENOV GRIN2C ACAD11 TUSC3 ADSS1 EPB41L4A SLC22A5 FBXO36 IL17D OLIG2 TIMMDC1 GK5 AARD FUOM CAVIN3 TPBG NRTN CCDC24 PPFIA1 TMEM176A EGFR CCDC136 VXN ADAMTS13 SENP6 ABLIM2 CREBZF STK38L FAM47E VRK2 EIF5 C1orf162 MPI KIF5B PTGFR HILPDA SPATA20 TFRC TMEM106B PRUNE2 JAKMIP2 PDZK1IP1 PTGER2 ARC MASP1 KCNMB2 FAM241A VANGL1 SMC1B PDLIM1 ATG7 B3GNT9 MMP14 GATAD1 PACRG SGPL1 DNER MYO1B MSLN SOD2 TMIE SINHCAF EGLN3 SAPCD1 DYNC1H1 MRNIP USP2 CIMAP3 EZR SFRP1 GZF1 FBN2 DPP6 CTNND2 EFCAB3 ARRDC4 DTNA TTC21A ZFP69 TMEM230 NOL4 DHRS4 PTTG1IP CXXC5 PILRB MORN5 IL5 AKAP19 PABPC4L APC2 NDRG2 H2AJ CENPV ZNF839 TCHH RGS3 ZNF560 ADIRF CCR2 TMEM144 CEP104 RAVER2 EIF2S3 SUN1 LHFPL4 MACROH2A2 LTBR PABPC1L SOHLH2 ATP5F1C NDN CYP2U1 RAB6B ZDHHC16 MLH3 PLEKHG4 ARPP21 DSEL TMEM185B ARHGAP12 RPS24 WDR45B MAG RASSF2 ZDHHC17 ZNF395 FNTA ALDH1A3 ZNF680 SH3KBP1 GRAMD2B CBS ZMYND12 PCDHB7 CCDC6 SLC47A2 USP36 RAMP1 BUB3 CBFA2T2 GTPBP4 TCEAL2 DNAH12 RASL10A H2AC15 LMOD1 COX15 RIOX1 DCN CMTM5 FAHD2A STRADB C2orf81 ERVH48-1 ENTREP1 PCDHB12 TUBB6 PPP1R16A CCDC191 MTARC1 DCUN1D2 S100A2 PRPF18 CRMP1 F11R KIN ECD CCDC146 SRXN1 RECQL ZNF337 SDR39U1 CDC50B SFTPC CRYZL1 AHCYL1 PHLDA1 MACROD2 FAM181B AGFG2 OTOS ZNF334 FAM135B LRRC34 TDRP MED29 KL LOX MSX1 TSPYL5 NUDT16 DNAH14 FZD6 CERK CLBA1 ZCWPW1 SEC22C GALNT14 KLHDC1 FST CYP26A1 MYH7B GDF6 SHD TPPP RANBP17 TRIM58 NEFH PAMR1 IDE TACSTD2 C2 CD19 SEMA3B TSNAXIP1 PIGR ZFP2 HSPB8 ITGA9 EXOSC1 CCR1 ABCC8 UST CNDP1 TMEM200A SIRT3 VEGFA NYAP1 SLC29A4 SHISA3 NLGN1 PRAME OCIAD2 IP6K2 PNMA2 GGT7 C12orf56 GET1 ACKR3 CCDC47 SPATA2 EIF5A2 NRBP2 HOXD10 ZKSCAN5 SLC39A12 DNAJB2 PCDHB16 CLEC18B CAB39L NAP1L2 RFX4 PRKCB

Column: pone.0062982.s007.xlsx-Sup_Table_4-Unnamed_6
Genes (84): PACRG HOXA5 ZDHHC16 AQP11 SLC14A1 VCAN ZNF233 TMEM144 VRK2 GALNT14 CTHRC1 LTBR MACROD2 KLF11 PCDHB10 GALNT15 MICU1 ZNF385D ATF7IP2 DMRT2 PRKCB TMEM163 TRAF7 FZD6 HOXD10 CYP2U1 DNAH14 SLC47A2 ENOSF1 RANBP17 PCDHGB2 CACNG5 PCDHB8 GBE1 ACAD11 PCDHB7 NRIP3 MYO1B GLUD2 ZNF229 ZNF578 H2BC14 ALDH1A3 FBN2 PCSK1N ADSS1 C14orf39 LHFPL4 ZFP69 SVIL NETO2 RIOX1 HENMT1 HHEX IGFBP5 ZNF560 MACROH2A2 H2AC25 PRUNE2 TSPYL5 DHFR2 PCDHB13 EXO5 VANGL1 DLK1 SLC10A4 SFRP1 EGLN3 ADCY2 TUSC3 COTL1 CFAP263 NPTX2 OSBPL11 OCIAD2 USP44 NDN PCDHB9 GRAMD2B SEMA3B TIMM23 TMEM185B KL MROH8

Column: pone.0062982.s008.xlsx-Sup_Table_5-Unnamed_3
Caption: find experimentally validated targets of these microRNAs. We found 172 experimentally validated target genes (**Table S5**)  Experimentally validated targets of the differentially expressed miRs between the old and young GBMs. (XLSX)  Click here for additional data file
Genes (172): CD8A IRF4 LIN28A FOXP3 IL17A DGCR8 ELOVL6 MYD88 SLC2A4 MTOR MYC CDK2 TCEAL1 AGO3 AICDA CDKN2D EXTL3 CACNA1C LMO2 PMAIP1 ADCY9 HMGA2 GATA3 HERC5 RUNX1T1 KITLG PRB1 CHAMP1 ITGA3 TWIST2 COXFA4L3 FBXW7 RHOB HSF1 SLC12A1 NTRK3 ME1 DICER1 ACE2 IL6 SCPEP1 TPM1 STMN1 BBS9 PAM SNAI2 KDM1A TMEM8B NFKB1 PRKCH IL1B TLR4 CDK4 RARG NT5C1A STARD10 H2AC8 IL17F MCM7 SYNE1 PTEN ERBB2 CCND1 KLF4 COX8A SLC27A4 BBC3 AKT1 CXCL11 FZD5 NECTIN1 CYP7A1 TP53 ATP8A2 KCNMA1 BCR TCF21 MDM2 FMR1 CSF1 TCF3 CREB1 GPR160 TCF7L2 CKAP4 CD4 DNMT1 CD19 ERBB4 MEF2C MECP2 CXCR4 MYB XAF1 SARS2 VEGFA CSK RRBP1 TRIM69 CDKN2A ENTPD1 ADARB1 CDK6 ENPP3 PTPN13 TLR2 BRCA1 SEMA6A APCS IFNG JARID2 PRKACA PRDM1 LOX LEFTY1 JAK2 ZAP70 CDKN1A JUN TLR3 TGFB1 RASGRP3 SFRP1 PTPRC ELSPBP1 HSH2D PDLIM5 SNAI1 AGO2 HLA-G FPR2 DDIT4L CSF3 BCL2 NODAL ESR1 MAPK8 ST8SIA4 CEBPA BANK1 CACNB1 SOX2 PIK3CA IRAK2 TP63 RUNX1 SALL4 ITGAM NOS2 E2F1 TIMM8A TNFRSF4 KDM1B MTA1 SLC22A3 AGO1 APRT ARID4B PROM1 CXCL9 CASP3 ADAR BCL6 LEFTY2 IL2RA H2BC3 DROSHA MAF RIDA NR2F1 MAS1 TNF
